Source: Rummagene, which extracts columns of genes from supplementary tables. Genes are given as human symbols even where the study used another organism, and not in the table's order.

Genes (34): ADAMTS4, APOA4, APOE, APOF, APOL1, APPL2, ARHGAP45, ASGR2, AXIN1, BAG4, BCL2L15, BLNK, CACYBP, CCL19, CCL20, CD300A, CD40, CD7, CEBPA, CELSR2, CFHR4, CLEC12A, CLU, CPA4, CSF2RB, CXCL11, CXCL5, CXCL9, DGKA, DNAJB6, F10, FGFR4, FGL1, IL6
Column: 41523_2026_1046_MOESM1_ESM.pdf-0-Altered_proteins_in_breast

Genes (18): CCL11, CCL13, CCL23, CCL25, CCL8, CHAD, CST1, CST5, CXCL1, CXCL6, CXCL8, FGF19, IL33, MMP10, SAA4, TNFRSF9, TNFSF10, VEGFA
Column: 41523_2026_1046_MOESM1_ESM.pdf-0-Altered_proteins_in_both

Genes (35): MARS1, MTDH, NAGA, NEXN, NHERF1, NRGN, NUMB, PDIA3, PENK, PF4, PNLIP, POF1B, PSTPIP2, PTGES2, RALB, RAP1A, RPA2, SEMA3G, SIRT1, SPART, STX7, SULT1A1, SUMF1, SUSD5, TBCA, TOP2B, TP53BP1, TPD52L2, TREML1, VAMP8, VASP, VTI1A, XIAP, YY1, ZBP1
Column: 41523_2026_1046_MOESM1_ESM.pdf-1-LATS1

Genes (33): ADAM12, ADGRD1, AFM, AKR7L, APOD, ASGR2, BABAM1, BLNK, BMPER, BNIP3L, BTD, C1RL, C5, C7, C9, CCL23, CCL3, CD244, CELSR2, CFB, CLEC12A, COL5A1, CPB2, CRISP3, CSF1R, CSF2RB, CST5, CX3CL1, DAND5, DBN1, DNER, ECM1, EPHA4
Column: 41523_2026_1046_MOESM1_ESM.pdf-2-Protein

Genes (31): ARTN, CCL19, CCL2, CCL20, CCL28, CCL4, CCL7, CCL8, CD274, CDCP1, CXCL1, CXCL10, CXCL5, CXCL6, CXCL8, DBH, GDNF, HGF, IL36G, IL6, LIF, MMP10, NGF, NTF3, ORM1, OSM, PTPN9, RLN2, S100A12, SULT1A1, TNFRSF11B
Column: 41523_2026_1046_MOESM1_ESM.pdf-2-Protein_1

Genes (42): F12, GHR, GNPDA2, GSN, HGFAC, IL10, IL13, IL17A, IL20RA, IL33, IL4, IL7, ITIH1, JAM3, KITLG, KLK7, KLKB1, LYVE1, MBL2, MRPS16, MXRA8, OLFM4, PALLD, PENK, PEPD, PI16, PIKFYVE, PLG, PON1, PPL, PPM1B, SELL, SERPINA6, SERPINA7, SERPINC1, SERPINF2, SERPING1, SERPINI1, SFRP4, SHBG, SOD3, TCN1
Column: 41523_2026_1046_MOESM1_ESM.pdf-3-EVI5

Genes (10): TGFBR1, TGOLN2, TNF, TNFRSF17, TNFRSF9, TNFSF10, TSC1, TSPYL1, TTR, VEGFA
Column: 41523_2026_1046_MOESM1_ESM.pdf-4-TF

Paper: PMC13545232
